Paper: PMC7823074 (part 7 of 7)
Gene lists read by software from the paper's tables and supplementary files (Rummagene). Names were converted to human gene symbols, whatever the organism studied; row order is not kept.

Column: ciaa751_suppl_supplementary_table_4.xlsx-Up-reg_in_DM-TB-Ensembl_ID
Caption: and 130 down-regulated genes, whereas IH-TB patients had 432 up-regulated and 126 down-regulated genes (**Supplementary Table 4**)  Click here for additional data file
Genes (276): BLOC1S1, NOP10, PRDX6, XK, RPL24, MTX1, CPNE1, VIM, RPL13A, PRDX5, MFF, NUDT1, RPL21, ENSA, MYL6, WDR13, TNNI2, CST7, THAP3, RETN, BPI, RPS27A, MICAL1, UNC5A, NDUFS5, RPS19, PARVG, MMP8, MED11, SELENBP1, HTRA2, STXBP2, ZDHHC19, S100A8, ACAA2, PSTPIP1, ZMAT2, CPNE5, CAMP, CA1, TRMT112, DAD1, TXN, GAPDH, TMEM91, PFDN6, FAM89B, DTNB, RNF167, PDK3, H1-2, IL1R2, FIS1, PI3, POMP, NQO2, SERF2, UQCR10, GPR84, ALPL, ALOX5AP, TP53I3, DEFA3, GZMK, RPS3, NME4, SNX3, HSPA6, NCF4, PTMS, RFXANK, PLAAT4, LTA4H, HMBS, SLPI, ELOB, NINJ2, UPP1, ROMO1, TREML1, TCTA, RPL41, GBA2, COX7A2, S100A9, PSMB4, UROD, LY6G5C, BTBD19, HP, IMPA2, KEL, CDC123, BATF, CEACAM4, MMP9, MIIP, HDGF, GPR108, FUT7, TRAPPC1, MRPL54, C19orf53, ATP5MG, ATP6V0E1, ADAMTS2, RTN2, MPP1, BRK1, GPAA1, ARMH1, CYB5R1, EEF1B2, SOD1, NTAN1, STMP1, NUTF2, LTB, STARD10, EGFL7, ANXA3, VPS28, CEACAM8, CD177, BUD31, ACRBP, CAMKK1, AIF1, CA4, ZMYND15, LTF, NAA38, ORMDL2, MIMS2, ABTB1, HBD, SRA1, HSF4, MYO7B, RPL6, TSPO, ARF5, SHKBP1, ROPN1L, SMARCD3, DNAJC4, CYBA, ATP5F1E, CINP, RPS19BP1, CDA, TPRA1, AIG1, MSRB2, CHCHD5, TCN1, FLOT1, AGTRAP, AANAT, IFI27L2, EXOSC4, PECR, CTDSP1, GRINA, MYL12A, S100A12, CLIC1, UBE2M, GP9, VSIG4, VPS9D1, RPS6, EEF1D, TMEM158, IGBP1, PGGHG, UXT, NUDT22, RABAC1, MROH6, RGL4, ACP1, PRR7, S100A4, RHOG, RPL8, GYPB, NT5M, GABARAPL2, PSMD4, RPS5, MARCHF2, CITED4, KCNH3, LAMTOR1, GSTO1, RAB32, PPM1M, NFKBID, PRDX2, RPLP1, EFCAB12, PRELID1, NICOL1, RPS27, CD63, MRPS11, TOMM7, SLC68A1, UBE2C, ACADVL, ISCU, GRAMD1A, MCEMP1, DPM2, OST4, PDLIM1, RPL34, RAB13, PADI4, MYL12B, SCN1B, H2BC12, THBS3, MAPK3, STX10, GRK6, GMFG, SNRPD1, CSTA, TMEM88, DDAH2, LILRA5, SCAND1, H2AJ, C12orf57, GPX1, MSRB1, TUBA4A, BEX3, SNRNP35, RPS9, RRAGA, PSENEN, SF3B5, UBL5, LBHD1, GPR137, HBQ1, RPL35, CETN2, HEMGN, MAF1, COX6B1, LGALS3, E2F1, PYGM, LCN2, PGLYRP1, TUBB4B, ATG9A, PFDN5, LSM10, TMEM11, MPZ, MCTS1, PDGFB, STN1, KREMEN1, AHSP, BABAM1, TIMM17B, RPS20, GSTK1, SDF2, FCER1G

Column: ciaa751_suppl_supplementary_table_4.xlsx-Up-reg_in_DM-TB-gene_symbol
Caption: and 130 down-regulated genes, whereas IH-TB patients had 432 up-regulated and 126 down-regulated genes (**Supplementary Table 4**)  Click here for additional data file
Genes (273): LGALS3, HP, HSF4, PPM1M, GSTK1, ATG9A, MARCHF2, MCTS1, MMP8, GPAA1, FAM89B, EXOSC4, RNF167, MPZ, CYB5R1, NOP10, SNX3, GBA2, HBD, PSENEN, UBL5, GRINA, UROD, HSPA6, ALPL, LSM10, RETN, PSTPIP1, ROPN1L, NINJ2, NICOL1, TUBB4B, ATP6V0E1, CETN2, RPS20, ATP5MG, KREMEN1, H2AJ, MRPL54, CAMP, MRPS11, ZMAT2, LAMTOR1, MSRB2, MIIP, MTX1, ORMDL2, MROH6, SCAND1, MYL6, GPX1, ARF5, WDR13, LILRA5, UXT, TRAPPC1, RPL6, E2F1, VPS9D1, H1-2, RFXANK, RAB32, PSMD4, C19orf53, NCF4, CITED4, C12orf57, NAA38, CTDSP1, PARVG, SNRPD1, BATF, RPS27A, RRAGA, S100A9, TPRA1, RPS6, ISCU, RPL21, FUT7, NT5M, PRELID1, SELENBP1, SOD1, TCN1, TMEM88, SMARCD3, RPLP1, CST7, PFDN5, NQO2, NUDT22, UBE2C, GPR137, XK, GAPDH, FIS1, ACP1, MYO7B, ZMYND15, PADI4, RPS9, TUBA4A, LCN2, GP9, IFI27L2, ATP5F1E, EGFL7, CLIC1, BRK1, PRDX2, PFDN6, IGBP1, VPS28, STXBP2, GYPB, UPP1, CEACAM8, ACRBP, SF3B5, TSPO, GPR108, CD177, HBQ1, MCEMP1, EEF1B2, DPM2, BUD31, IMPA2, MYL12A, UNC5A, CYBA, ADAMTS2, RPL41, CSTA, PRDX6, CA4, MICAL1, STARD10, MMP9, RHOG, CHCHD5, TNNI2, KCNH3, THAP3, HMBS, RPL8, FLOT1, AHSP, ABTB1, TP53I3, HTRA2, LTA4H, PI3, AGTRAP, TXN, TIMM17B, TRMT112, RPL35, EEF1D, GSTO1, CDC123, NUDT1, RPL34, S100A8, PDK3, GMFG, PECR, GPR84, SHKBP1, RPS5, CINP, RPS19, TCTA, S100A4, ACADVL, NFKBID, PDGFB, CAMKK1, SRA1, AIF1, KEL, AIG1, TREML1, ALOX5AP, SDF2, GZMK, PYGM, DNAJC4, RPS27, BABAM1, COX6B1, RPS3, POMP, CPNE5, GABARAPL2, AANAT, LTF, ACAA2, LTB, DDAH2, MYL12B, HDGF, PTMS, NTAN1, SCN1B, MED11, STMP1, RGL4, STN1, PSMB4, HEMGN, PGGHG, UBE2M, CA1, UQCR10, ROMO1, MIMS2, COX7A2, RABAC1, ZDHHC19, LBHD1, DTNB, NDUFS5, EFCAB12, CEACAM4, RTN2, OST4, MAF1, ARMH1, FCER1G, SLC68A1, CPNE1, VSIG4, MFF, GRK6, ENSA, ELOB, SLPI, LY6G5C, PRR7, BLOC1S1, CDA, TMEM158, NME4, RPL13A, STX10, PDLIM1, MSRB1, NUTF2, ANXA3, THBS3, SNRNP35, BEX3, TOMM7, TMEM11, CD63, S100A12, IL1R2, VIM, RAB13, PLAAT4, MAPK3, RPS19BP1, MPP1, GRAMD1A, TMEM91, DAD1, PRDX5, H2BC12, RPL24, BTBD19, PGLYRP1

Column: ciaa751_suppl_supplementary_table_4.xlsx-Down-reg_in_DM-TB-Ensembl_ID; ciaa751_suppl_supplementary_table_4.xlsx-Down-reg_in_DM-TB-gene_symbol
Caption: and 130 down-regulated genes, whereas IH-TB patients had 432 up-regulated and 126 down-regulated genes (**Supplementary Table 4**)  Click here for additional data file
Genes (125): GLUD1, SLC37A2, UTRN, ARHGEF3, KLRD1, CMKLR1, EPN2, RSAD2, YEATS2, OTOF, C11orf21, DHX58, MX2, LGR6, SLC29A1, GTF3C4, POP1, AHR, ATP10A, SNX29, TTC21A, SGK1, ALOX15, UNK, ST3GAL5, TTC38, SIGLEC1, CX3CR1, AGRN, IFIT1, HERC6, GFM1, BAHD1, B3GAT1, FTO, DUSP6, ADGRG5, HRH4, IRF8, PIK3R3, FGFBP2, IFIT2, RAPGEF1, HERC5, RIGI, NSUN2, SMC1A, SYTL3, SLFN13, ABTB2, KHDRBS1, SLC20A1, CCR1, ASRGL1, KCTD10, GNPTAB, OAS2, SPATS2L, TCF4, CMPK2, PC, MPEG1, ATRN, ZBTB9, PPM1K, TNIK, PNPT1, RIN2, NUP160, SMAD7, BLTP3A, WDR11, ADGRG1, NCAM1, PPFIBP2, LDLRAD3, FCHSD2, TENT5A, PTPRS, POFUT4, SEMA7A, ZC3H7B, MYO6, PDGFRB, ADRB2, CNOT2, BLTP2, RTN1, KDM4A, AHDC1, PTBP1, USP18, MEF2C, SERPINB9, OAS3, TRERF1, ZCCHC2, TGFBI, DDX60, MX1, KBTBD11, TOR1B, ALDH6A1, ABCG1, TFCP2, CNNM4, OSBPL5, KLF4, EPAS1, RAI1, SMPD3, ABL1, MAP2K1, DBR1, WDR91, BCL2L11, ANKFY1, P2RY2, HELZ2, RCC2, PRSS23, FGD6, MTOR, TPCN1, RAD54L2

Column: ciaa751_suppl_supplementary_table_4.xlsx-Up-reg_in_IH-TB-Ensembl_ID
Caption: and 130 down-regulated genes, whereas IH-TB patients had 432 up-regulated and 126 down-regulated genes (**Supplementary Table 4**)  Click here for additional data file
Genes (382): CDA, ARF5, VPS9D1, COTL1, GP1BA, ATOX1, CAPZB, ZNF467, NDUFA13, FLOT2, TXN, ATP6V0E1, MAP2K2, FCGR1A, TXNL4A, GNG5, EAPP, RGS3, MPIG6B, ARHGDIB, TPI1, PGLS, STX5, ANPEP, TRIM21, CAPNS1, S100A9, RAB11A, PRR14, CTSA, EPN1, LAMTOR1, VPS25, H2BC11, FCGR2A, MED11, STN1, NUCB1, RAB13, SH3GL1, BCL3, RPL28, HDGF, FKBP1A, INAFM1, VKORC1, GABARAPL2, UQCR10, SEMA4A, RNF181, ROGDI, AKT1S1, ARRB2, GRB10, BLOC1S1, IL1R2, CD63, PADI2, SIRPB1, TMT1B, MMP25, NDUFB11, LBHD1, TMEM11, RAB36, NRGN, CMIP, LGALS1, NECAB2, LRPAP1, PILRA, PEAK3, PPP1R11, NME4, CST7, YWHAE, TGFB1I1, GSTK1, FAM222B, DOK3, BEX3, EFHD2, TMEM121B, RASGRP4, BORCS8, PDK3, PGD, CINP, GAS2L1, UBALD2, ZC3H3, LILRB2, ALOX5AP, SUPT4H1, PSENEN, ZMYND15, SSU72, PMF1, ROMO1, PYCARD, MCEMP1, SPI1, AGTRAP, CHCHD1, NOP10, ERGIC1, RGS19, SH2B2, GSTO1, ATP6V1F, RNASE2, SERPINA1, BUD31, PTMS, PPBP, ARL8A, ZDHHC19, NFE2, RGL4, HSPB1, AP3B2, SEC61G, ACRBP, ARAF, NSMCE1, RHOG, REPS2, TMEM40, OTUB1, IGFLR1, KCMF1, PTCRA, SRF, PRAF2, GPR84, SELPLG, PF4, MMP24OS, MARCHF2, TMEM59, EVA1B, U2AF1L4, ZFP36, MMP9, APOO, SDHB, MYL12B, NAA38, RNF167, CFL1, TMEM88, LAPTM4A, LRRC25, TMEM119, FGR, ADAMTS2, FLOT1, DNAJC4, AGPAT1, PRSS57, NINJ2, GRINA, BBLN, IFI27L2, POLR2J, DEDD, GPR108, CEBPD, CYB5R1, RAB11B, CDC123, DCXR, MYO7B, ZDHHC12, DEDD2, OST4, MLF2, TNIP1, UBE2F, STMP1, TMEM258, GPSM3, SIRT6, NFKBIA, FPR1, EXOSC4, CRTC2, PRKACA, TMEM141, TMSB10, ADGRG3, KCNH3, RABIF, RAC1, LRRC61, H2BC4, TSPO, CSNK2B, GSK3A, PI3, ERLIN1, SMARCD3, WBP2, KIAA0040, SH3BGRL3, CPQ, ACTMAP, FXYD5, LIMK1, PRR13, YIPF3, CLIC1, CD99, ARG1, TGFB1, ROPN1L, PGAM1, TRIR, IDH3G, SIRPA, PGLYRP1, C11orf68, PHC2, PLAAT4, TSG101, FAM89B, S100A12, NFKBID, TIMP1, RAB1B, FRAT2, LCN2, DCTN3, GP9, GYG1, TAF10, PDLIM1, IL2RG, TPST2, COX8A, RPS15, KIAA2013, CLPP, EHD1, PSMB4, CETN2, ELF4, PPM1M, TMEM115, R3HDM4, GLT1D1, TADA3, TNNT1, TNFRSF12A, ZC3H12A, TAX1BP3, RPS27A, PNPLA2, NCF4, NFIC, CLDN9, LILRA5, CALM3, SERF2, WDR83OS, UPP1, TMCO6, SCN1B, H2BC12, SECTM1, NHLH1, RAB4B, GYPB, SSR2, CXCL16, GLIPR2, SHKBP1, RSU1, PDLIM7, RPS26, KXD1, MYL12A, KREMEN1, MIEN1, LY6G5C, CLU, RTL8A, FTL, CMTM7, AMZ2, FAM32A, MINDY1, ALPL, RTN2, TNFRSF1A, SLC26A8, SLPI, NT5M, TRAPPC1, SH2D3C, GFI1B, DYNLRB1, RPL37A, ARPC2, MPZ, ZNF213, COX6B1, NSFL1C, TEX261, DPM3, TAF12, GPR162, SNX20, LILRA6, MAPK3, DYSF, NEDD8, INSL3, RNF5, GPX4, TMEM91, SLC25A44, FCER1G, COX6A1, BRI3, TMEM120A, CD55, PRKAG1, IFITM1, MOB3A, BATF, SRA1, ITGA7, H2BC21, MANSC1, CMTM5, ZYX, TREML1, USB1, ALDOA, CASP4, SNX3, UBE2L3, H2BC5, IFITM2, GPX1, STXBP2, ECE1, CD177, MICU1, WAS, GRAMD1A, NCSTN, PFN1, ATOSB, MSRB1, TYROBP, NENF, NARF, GNAI2, DESI1, NFAM1, CYB5R3, NDUFAF3, H1-2, NRM, LRG1, TUBA4A, GAPDH, TBC1D10B, AHSP, MOSPD3, PPP1R18, TFE3, LRFN1, P2RY13, CYSTM1, ATP5PD, S100A11, RAB7A, TAPBP, PLP2

Column: ciaa751_suppl_supplementary_table_4.xlsx-Up-reg_in_IH-TB-gene_symbol
Caption: and 130 down-regulated genes, whereas IH-TB patients had 432 up-regulated and 126 down-regulated genes (**Supplementary Table 4**)  Click here for additional data file
Genes (399): CASP4, TAX1BP3, OTUB1, LAPTM4A, FAM89B, ARL8A, SMARCD3, SSU72, BBLN, H2BC21, GRINA, UQCR10, ADGRG3, S100A9, RPL37A, CD63, NOP10, GFI1B, MT-CYB, ITGA7, LILRA6, BCL3, TMT1B, MICU1, MYL12A, KIAA0040, PRKACA, PGD, GSK3A, TRIM21, SSR2, NEDD8, TADA3, NCF4, GAPDH, PRSS57, MT-ND3, IL2RG, AGTRAP, DEDD2, DCXR, S100A12, TMSB10, DEDD, EFHD2, MEF2B, PTMS, NSMCE1, CMIP, CD99, GSTO1, NAA38, OST4, TXNL4A, FRAT2, CDC123, CHCHD1, CAPNS1, SPI1, STN1, DPM3, NME4, ZC3H12A, TMEM40, MT-CO3, NDUFAF3, UBE2L3, RPS26, MAPK3, SIRT6, CINP, ALPL, SLPI, TRIR, MT-ND2, LRPAP1, TXN, SH2D3C, GPR84, RPS27A, MMP25, KCNH3, FKBP1A, PTCRA, PDK3, DYNLRB1, TNIP1, BRI3, ROMO1, UBALD2, TEX261, CST7, ROGDI, S100A11, VPS25, TNFRSF1A, IGFLR1, SH3BGRL3, MT-ND4, BORCS8, TSPO, PMF1, ATP5PD, VKORC1, TFE3, CXCL16, RAB36, PLP2, CSNK2B, LGALS1, ZNF213, HSPB1, MARCHF2, CMTM5, NRM, TNFRSF12A, FLOT2, PGAM1, RNF181, TMCO6, PPP1R18, FPR1, UPP1, GLT1D1, RAB4B, PLAAT4, DNAJC4, GRB10, ECE1, TMEM11, CYB5R3, LIMK1, MMP24OS, MMP9, ARPC2, WDR83OS, AMZ2, SCNM1, IFI27L2, SNX20, SIRPB1, EPN1, BLOC1S1, TMEM115, PYCARD, SIRPA, PF4, ROPN1L, ARHGDIB, MT-ND5, RAB11B, PRKAG1, SRF, SUPT4H1, CD55, GP9, VPS9D1, RNASE2, CALM3, ANPEP, MED11, PNPLA2, NSFL1C, PHC2, NFKBIA, ZFP36, TYROBP, FTL, GABARAPL2, SEMA4A, NT5M, GPR108, PPP1R11, ATOX1, YIPF3, NCSTN, FAM32A, TUBA4A, CD177, COX6B1, PEAK3, IL1R2, CLU, PSMB4, FCER1G, GNG5, SLC26A8, RASGRP4, LAMTOR1, CTSA, FCGR1A, SNX3, RTN2, SLC25A44, H1-2, TGFB1, AKT1S1, DYSF, CAPZB, R3HDM4, LRG1, F8A1, RPL28, NHLH1, C11orf68, ALOX5AP, USB1, NFE2, WBP2, TMEM119, NDUFB11, TAF12, RGL4, DOK3, PFN1, P2RY13, EXOSC4, COX6A1, TAF10, AHSP, U2AF1L4, H2BC5, TMEM120A, BEX3, AGPAT1, ACTMAP, MYL12B, TNNT1, TPI1, ERLIN1, PPM1M, MOSPD3, NINJ2, GYG1, KCMF1, LRFN1, STXBP2, FLOT1, INAFM1, ZYX, CLPP, CYSTM1, GRAMD1A, DESI1, TMEM141, WAS, H2BC11, ARRB2, RAB7A, CPQ, CDA, REPS2, MINDY1, H2BC12, CMTM7, SERPINA1, PSMB3, CRTC2, MT-ND6, LRRC25, RHOG, LY6G5C, NECAB2, LILRA5, PGLS, EAPP, FAM222B, GPX1, KXD1, TMEM258, TSG101, PRR14, RAC1, TMEM121B, NDUFA13, SELPLG, TAPBP, MT-ATP6, MT-CO1, ARAF, MT-ATP8, TGFB1I1, ZDHHC19, NFAM1, CEBPD, STX5, GNAI2, FCGR2A, PPBP, RAB13, RGS19, IDH3G, MANSC1, ADAMTS2, SECTM1, HDGF, NUCB1, SH3GL1, ALDOA, CLIC1, FXYD5, FGR, SERF2, RSU1, PDLIM1, ARF5, CCL5, LCN2, AP3B2, ARG1, EHD1, NARF, MLF2, PDLIM7, POLR2J, GLIPR2, TIMP1, ZMYND15, GAS2L1, RNF167, TRAPPC1, MIEN1, ATOSB, KIAA2013, SCN1B, NFIC, RAB1B, UBE2F, TREML1, ZDHHC12, MOB3A, ERGIC1, MCEMP1, COTL1, CETN2, SHKBP1, TBC1D10B, PSENEN, LRRC61, GPR162, YWHAE, TPST2, PADI2, MT-ND4L, FCAR, SRA1, CFL1, ZC3H3, APOO, TMEM59, NRGN, GP1BA, RNF5, GSTK1, LILRB2, KREMEN1, RTL8A, INSL3, ATP6V0E1, SDHB, MT-ND1, GPX4, GPSM3, ACRBP, SH2B2, TMEM88, COX8A, MSRB1, MPZ, BATF, STMP1, MAP2K2, RABIF, PRR13, EVA1B, IFITM1, ATP6V1F, NENF, ELF4, NFKBID, SEC61G, PRAF2, DCTN3, ZNF467, RAB11A, IFITM2, TMEM91, PGLYRP1, MT-CO2, MPIG6B, BUD31, PILRA, RGS3, CLDN9, PI3, RPS15, CYB5R1, GYPB, MYO7B

Column: ciaa751_suppl_supplementary_table_4.xlsx-Down-reg_in_IH-TB-Ensembl_ID
Caption: and 130 down-regulated genes, whereas IH-TB patients had 432 up-regulated and 126 down-regulated genes (**Supplementary Table 4**)  Click here for additional data file
Genes (119): SIK1, PPP1R16B, VASH1, COBLL1, NCBP2, TSPYL1, RAD54L2, CEP85, LIMD1, PPIP5K1, RAB30, ILF3, NCBP1, PLXNA1, CA5B, SPRED1, CLPX, TIAM1, CRY1, IGFBP3, RBBP7, MTSS1, UNK, WDR11, LBH, PDE4DIP, VAV2, ACACB, AARS2, SFPQ, PPM1K, BAHD1, DBR1, ODF2, ZNF696, DNAAF5, ZNF766, PFAS, ABCC10, MICAL3, ATXN7L3B, PHLPP2, CMKLR1, NICN1, FAM53B, NIBAN3, DDX18, ICMT, PIK3C2B, THOC1, DNAAF10, NR3C2, PIEZO1, CLN8, ZFTA, PTPRS, SFMBT1, RRP1B, CYSLTR2, ZNF202, COQ6, TPRKB, CREBL2, ZNF175, CAMK2D, PPP1R3F, TNFRSF13C, STARD7, ZNF607, KLF8, POP1, NUP133, DARS2, KBTBD11, TMEM86A, SLC4A10, ARHGEF3, POFUT1, ZNF773, ELP1, RAPGEF1, TXLNG, PCNT, POLR1B, HNRNPA3, ARRDC2, MSI2, NUP210, MUC6, PNPT1, EPN2, ADARB1, GGA2, ACCS, IRF8, RIOX2, DEPDC5, FAM117B, NSUN2, ABHD6, CYP2U1, ZNF548, ZSCAN18, TSLIG3B, RCC2, C11orf21, ZNF329, PKD1, DENND11, EXOC6B, LARGE2, UTP23, STRBP, GLUD1, NUDT15, SERPINB9, LIG1, UBE2G2, AFF3

Column: ciaa751_suppl_supplementary_table_4.xlsx-Down-reg_in_IH-TB-gene_symbol
Caption: and 130 down-regulated genes, whereas IH-TB patients had 432 up-regulated and 126 down-regulated genes (**Supplementary Table 4**)  Click here for additional data file
Genes (121): ZNF773, SERPINB9, PPP1R3F, COQ6, PFAS, TXLNG, NUP133, AFF3, NCBP2, ELP1, DENND11, TSLIG3B, RCC2, PDE4DIP, RBBP7, C11orf21, NICN1, ARRDC2, LIG1, IRF8, EPN2, ILF3, ARHGEF3, BAHD1, KBTBD11, CYSLTR2, TMEM86A, UNK, COBLL1, PTPRS, ACACB, CMKLR1, ICMT, GGA2, PPIP5K1, VAV2, CAMK2D, ZSCAN18, TIAM1, ZNF607, PIEZO1, EXOC6B, PPM1K, PLXNA1, UTP23, CYP2U1, ZNF548, CLN8, NUDT15, WDR11, CEP85, DNAAF5, ZNF766, FAM53B, SIK1, RAB30, SFMBT1, TNFRSF13C, DDX18, ZNF175, IGFBP3, LIMD1, PNPT1, THOC1, DARS2, ACCS, STRBP, NIBAN3, ADARB1, TPRKB, CLPX, PKD1, KLF8, ABHD6, ZNF696, MTSS1, PCNT, NSUN2, LOC102724971, VASH1, DEPDC5, DNAAF10, POFUT1, NR3C2, RAD54L2, AARS2, MICAL3, POLR1B, CREBL2, UBE2G2, LARGE2, ZNF329, ATXN7L3B, LBH, GLUD1, RRP1B, CA5B, MUC6, SFPQ, SPRED1, SLC4A10, POP1, PHLPP2, HNRNPA3, CRY1, DBR1, NCBP1, ZNF202, STARD7, NUP210, FAM117B, RIOX2, TSPYL1, ODF2, ABCC10, RAPGEF1, TUBGCP5, PIK3C2B, PPP1R16B, MSI2, ZFTA
